Paper: PMC9554449
Source: Rummagene, which extracts columns of genes from supplementary tables. Genes are given as human symbols even where the study used another organism, and not in the table's order.

Column: CAM4-11-3657-s004.xls-LHX6EX_12_LHX6All-particular-LHX6EX_12_LHX6All-particular
Caption: the key component of LHX6 in the promotion of cervical cancer cell growth (Table **S3**)  Table S3  Click here for additional data file
Genes (52): ABCA12, ADAMTS5, ADAP1, ALOXE3, ANGPT1, BIK, CAMSAP3, CAPN12, CARMIL2, CD24, CDH7, CERS1, CRYBG2, CYP4X1, DYSF, EPHA5, ERO1B, FBXO2, FGF18, GABRG2, GPRC5B, HDAC9, HMGA2, HOMER2, IFITM10, IL1B, INHA, KBTBD8, KRT34, MERTK, NFATC2, NPY4R, NT5E, OLR1, PDE7B, PPP2R2C, PTPRQ, RASGRF1, RND1, RTL9, SACK1B, SCN3B, SPRED3, SPRR2D, SPRY4, SYT7, TG, THAP8, TMEM151A, TMEM255B, TUBB2B, UCN2

Column: CAM4-11-3657-s003.xls-Sh-LHX6EX_-12_vs_Con_DEGs_list-Sh-LHX6EX_-12_vs_Con_DEGs_list
Caption: downregulated group, including 811 upregulated genes and 730 downregulated genes (Figure 5B and Table **S2**)  Table S2  Click here for additional data file
Genes (1502): AARS1, ABCA1, ABCB1, ABCB9, ABCC8, ABCG1, ABLIM2, ABRACL, ACAA2, ACAD11, ACADS, ACAP1, ACAT2, ACCSL, ACOT11, ACOT7, ACOX3, ACSS1, ACTA2, ACTB, ACTBL2, ACTC1, ACTG1, ACTG2, ACTN1, ACTN4, ACTR1A, ACTRT3, ADA, ADAM12, ADAM19, ADAM23, ADAM9, ADAMTS13, ADAMTS16, ADARB1, ADGRF4, ADIRF, ADM2, ADM5, ADORA1, ADPRM, ADRA2A, ADRA2C, AFTPH, AGBL2, AGT, AGTPBP1, AHR, AJUBA, AKAP12, AKAP17A, AKAP5, AKNA, AKNAD1, AKR1B10, AKR1C1, AKR1C2, AKR1C3, AKT1, AKTIP, ALDH1A2, ALDH1L2, ALDOA, ALDOC, ALKBH7, ALOX5AP, AMIGO1, AMMECR1L, AMTN, AMZ1, ANGEL2, ANGPTL4, ANK2, ANK3, ANKFN1, ANKRD31, ANKRD53, ANLN, ANO2, ANXA2, ANXA6, ANXA8, ANXA8L1, AOX1, AP1M2, APCDD1L, APLF, APLN, APOBEC3B, APOBEC3C, APOE, APOL6, APPBP2, AQP1, AQP6, AREG, ARFGEF3, ARG2, ARHGAP18, ARHGAP25, ARHGAP26, ARHGAP39, ARHGAP6, ARHGAP9, ARHGDIB, ARHGEF2, ARHGEF25, ARHGEF6, ARID3C, ARK2C, ARL14, ARL15, ARMC2, ARMH4, ARNT2, ARRDC4, ARSI, ARSJ, ASB9, ASIC1, ASNS, ASPHD2, ASS1, ATF3, ATP1A2, ATP2B4, ATP5MC1, ATP5MC3, ATP6V0A4, ATP6V0D1, ATP8B1, ATXN2L, AVPI1, AXIN2, B3GALT5, B4GALNT1, B4GALT6, B4GAT1, B9D2, BATF2, BBC3, BCAT1, BCL2L11, BCL2L15, BDKRB1, BDKRB2, BEST1, BEX2, BHLHA15, BIRC3, BKGD, BLTP3A, BNC1, BOD1, BOLA2B, BPGM, BRI3BP, BRSK1, BST2, BTC, BTD, C10orf90, C11orf86, C11orf91, C11orf96, C1GALT1C1, C1QTNF2, C21orf91, C2orf42, C4A, C5, C5AR1, C5orf34, C5orf46, C6orf163, CA12, CA5A, CA5B, CA9, CACNA1A, CACNA1F, CACNA1G, CACNA1H, CACNG4, CACNG8, CADM4, CADPS2, CALCOCO2, CALD1, CALM3, CALML6, CAMK2N1, CAMK2N2, CAPN1, CAPN2, CAPN3, CAPN5, CAPN6, CARD9, CARS1, CASD1, CASKIN1, CASTOR2, CAVIN1, CAVIN2, CAVIN3, CBX4, CCDC122, CCDC148, CCDC152, CCDC167, CCDC169, CCDC17, CCDC174, CCDC183, CCDC190, CCDC30, CCDC32, CCDC74A, CCDC74B, CCDC85A, CCDC91, CCL20, CCL5, CCN2, CCN4, CCNE1, CCNE2, CCPG1, CCSER1, CCSER2, CCT3, CD101, CD163L1, CD177, CD22, CD247, CD68, CD7, CD82, CDC42EP1, CDC42EP2, CDCA2, CDH3, CDH6, CDKN2A, CDKN2AIP, CDKN2C, CDX2, CEACAM19, CEBPA, CEBPG, CELF2, CENPS-CORT, CENPW, CEP131, CEP19, CES3, CETN2, CFAP184, CFAP206, CFAP210, CFAP45, CFAP97D1, CFB, CFHR1, CFI, CFL1, CGB8, CGRRF1, CHAC1, CHRNA9, CIART, CIT, CKB, CLDN1, CLDN15, CLDND2, CLEC2D, CLGN, CLIC3, CMKLR2, CMTR2, CNBD2, CNN1, COL14A1, COL15A1, COL21A1, COL25A1, COL6A1, COL6A3, COL8A2, COLGALT2, CORO2B, CORO6, COX19, COX6B1, COXFA4L2, COXFA4L3, CPEB1, CPEB3, CPEB4, CPLANE2, CREB3L1, CREB5, CREBBP, CREBRF, CREG2, CRELD2, CRISPLD1, CRISPLD2, CRYAB, CRYZ, CSDC2, CSF1, CSPG4, CSPG5, CSRNP2, CSTA, CTH, CTHRC1, CTNND1, CTNS, CTSH, CTSK, CTSS, CTSV, CXCL10, CXCL16, CXCL2, CXCL3, CXCL8, CYB5R3, CYP1A1, CYP1B1, CYP24A1, CYP4F11, CYP4V2, DAG1, DAPK1, DAPK3, DBI, DCAF10, DCLK1, DCTPP1, DDIT3, DDIT4, DDR2, DDX54, DDX60, DENND2D, DEPP1, DERL3, DES, DGKI, DHCR24, DHCR7, DHRS2, DHRS9, DIO2, DISP2, DIXDC1, DKK1, DKK3, DLG2, DLGAP5, DLK2, DLX3, DMGDH, DNA2, DNAH11, DNAH3, DNAH5, DNAJB5, DNAJB9, DNAJC16, DNAJC22, DNM1, DOCK10, DOCK8, DOP1B, DPF1, DPF3, DPP3, DPY19L1, DPYSL3, DRC11, DUOX1, DUSP1, DUSP5, DUSP8, DUSP9, DYNC1I1, E2F5, EBP, ECM1, ECM2, EDA, EDN2, EDNRA, EEPD1, EFHD1, EGF, EGFR, EGLN3, EGR1, EHD3, EIF1, EIF1B, EIF3G, EIF4EBP1, ELAPOR1, ELFN1, ELOVL6, EML1, EMP3, EN1, ENC1, ENKUR, EOMES, EPB41L4B, EPB41L5, EPCAM, EPHB2, EPPK1, ERBB4, ERCC6L, EREG, ERFE, ERG28, ERICH2, ERN1, ERO1A, ESRP1, ESYT3, EVI2B, F2RL3, FABP3, FAM107A, FAM110B, FAM110C, FAM111B, FAM117A, FAM135A, FAM13B, FAM194C, FAM222A, FAM53A, FAM78A, FAM81A, FANK1, FAP, FAXDC2, FBXL2, FBXL8, FBXO16, FBXO27, FBXO36, FBXO42, FBXO43, FBXO48, FCGR2A, FCRLA, FDFT1, FDXACB1, FGF1, FGF2, FGF21, FGF22, FGFBP1, FGFR3, FGFR4, FHOD1, FKBP1B, FLCN, FLG, FLRT1, FLRT2, FOLR1, FOXF1, FOXL1, FPR1, FRK, FRMD4B, FRRS1, FSCN1, FST, FSTL4, FTH1, FUCA1, FUT1, FUT8, FYN, G0S2, GAB3, GABPB2, GABRB3, GABRG1, GABRQ, GADD45A, GALK1, GALNT11, GALNT12, GALNT13, GALNT2, GALNT6, GAS2L1, GASK1B, GATM, GBP1, GBP2, GCNT1, GCNT2, GCNT3, GDAP1L1, GDF15, GDPD1, GDPD5, GFPT1, GIP, GJA1, GK, GKAP1, GLI1, GLIPR1, GLIS2, GLRB, GLRX2, GM2A, GNAI2, GNG2, GOLIM4, GOT1, GPCPD1, GPLD1, GPNMB, GPR137C, GPR146, GPR183, GPR20, GPR3, GPR39, GPR85, GPRC5A, GPRIN1, GPRIN3, GPT2, GRAMD2B, GRB10, GRPEL2, GRPR, GRTP1, GSTA4, GSTM1, GSTM4, GTF2IRD1, GTPBP10, GTPBP2, GTSE1, GUCY1A2, GXYLT2, H1-0, H2BC21, H2BC9, HACD4, HAP1, HAPLN3, HARBI1, HARS1, HAS2, HAX1, HCK, HDAC5, HERC3, HERC5, HERC6, HERPUD1, HES6, HES7, HFE, HHIP, HID1, HINT3, HLA-DMA, HLA-F, HMG20B, HMGCS1, HNF4G, HNRNPA1, HOXA1, HOXA4, HOXB13, HOXB4, HOXB8, HOXB9, HOXD11, HPDL, HRCT1, HRK, HSBP1L1, HSD17B14, HSD17B7, HSP90AA1, HSP90AB1, HSPA13, HSPA1A, HSPA1B, HSPA2, HSPA8, HSPA9, HSPB1, HSPB3, HSPE1, HSPH1, HTRA3, HYAL1, IARS1, ICA1, ICAM1, ID1, IDH2, IDI1, IDNK, IDUA, IFI27, IFI27L2, IFIH1, IFIT1, IFIT2, IFIT3, IFRD1, IFT122, IGDCC4, IGF1, IGF1R, IGFBP1, IGFBP6, IGFBPL1, IGFL1, IGFN1, IGIP, IL15RA, IL17RD, IL1A, IL1R1, IL1RN, IL20RB, IL22RA1, IL24, IL2RB, IL2RG, IL31RA, IL6, IMP3, INCENP, INHBE, INKA1, INKA2, INPP5A, INSIG1, INSL4, IP6K3, IRF1, IRF7, ISG15, ISG20, ISLR, ITGA2B, ITGA4, ITGA5, ITPKC, JDP2, JMY, JPH3, KALRN, KCND3, KCNH1, KCNJ11, KCNJ15, KCNJ6, KCNK15, KCNMB4, KCNQ4, KCNT2, KCTD15, KDELR3, KDM6B, KDM7A, KHDC1, KIAA1549L, KIAA1614, KICS2, KIF20A, KIF21B, KIF3C, KLF15, KLF2, KLF4, KLHDC1, KLHDC7B, KLHL13, KLHL3, KLHL31, KLRD1, KMT5A, KPNA2, KPNA7, KRCC1, KREMEN1, KRT14, KRT15, KRT17, KRT19, KRT8, KRT80, KRT9, LACTB2, LAD1, LAMP3, LARP6, LAT, LBH, LCA5, LCA5L, LCN10, LCN2, LDB3, LDHA, LDLR, LDOC1, LEAP2, LFNG, LGALS1, LGR4, LGSN, LIF, LIG1, LIPG, LIPH, LIPT1, LMCD1, LMLN, LMNA, LMNB1, LMNTD2, LOC101060341, LONP1, LONRF3, LOXL1, LPAR5, LRATD2, LRGUK, LRP8, LRRC15, LRRC26, LRRC45, LRRC59, LRRC7, LRRC75A, LSS, LUM, LURAP1L, LUZP2, LXN, LYPD1, LYPD3, LYPLAL1, LZTS3, MAFA, MAFF, MAGEH1, MAGI2, MAL2, MALL, MAP1A, MAP2K6, MAP3K15, MAP3K6, MARCHF1, MARCHF9, MARVELD2, MASP1, MATCAP2, MATK, MBP, MCF2, MCM5, MCM6, MCOLN3, MCTP2, MDGA1, MEF2A, MEF2C, MEFV, MEGF11, MESP1, MESP2, METTL4, MEX3C, MFAP3L, MFAP5, MGAT5, MGAT5B, MGST2, MIA2, MICA, MICAL2, MID1IP1, MKX, MLLT11, MLXIPL, MMP11, MMP13, MMP28, MMP7, MN1, MOCOS, MORC4, MOSPD1, MOV10L1, MPP1, MPP2, MPP4, MPP7, MPZL2, MRAP2, MRGPRF, MRO, MSC, MSN, MSRB1, MT1E, MT1F, MT1X, MT2A, MTHFD2, MTUS2, MUC13, MVD, MVK, MVP, MX1, MX2, MXD1, MXD3, MXD4, MXRA8, MYB, MYCL, MYEF2, MYH10, MYH9, MYL6, MYL9, MYLK2, MYOM3, MYPN, MYRF, N4BP3, NACAD, NAP1L2, NAT1, NBEA, NBL1, NBPF1, NCAN, NCAPD2, NCAPH, NCLN, NDRG2, NDRG4, NDUFA1, NDUFS5, NECAB2, NEIL1, NEK10, NELL2, NES, NEURL2, NFAT5, NFIL3, NGF, NGFR, NHLRC2, NIBAN1, NKAIN1, NKAIN4, NKX2-1, NLGN3, NME6, NMNAT2, NOSIP, NOX4, NOX5, NOXA1, NPAS1, NPAS4, NPHS1, NPIPA1, NPIPA2, NPIPA5, NPIPA7, NPIPA8, NPY4R2, NR1D1, NR1D2, NR3C2, NRARP, NREP, NRG1, NRGN, NRIP3, NSDHL, NT5DC2, NTN1, NTN4, NTNG1, NUBPL, NUPR1, NXPH4, NYNRIN, OARD1, OAS2, OASL, OCLN, ODAD1, OGT, OLAH, OLFM1, OLFML2B, OLFML3, OPTN, ORC1, OSBPL6, OSCAR, OTUD4, OVGP1, OVOL2, P4HA3, PABPC1L, PAGE1, PAK3, PAM, PAPPA2, PAPSS1, PARD3B, PARD6B, PARP14, PARP6, PARS2, PCDH1, PCDHB11, PCDHB13, PCDHB16, PCDHB9, PCDHGB2, PCDHGC3, PCK2, PCSK9, PCYT2, PDCD1LG2, PDE2A, PDE5A, PDGFB, PDIA4, PDLIM7, PDP2, PDSS1, PDX1, PDZD7, PDZK1IP1, PEBP1, PFKFB4, PFKP, PFN1, PFN4, PGAM1, PGAM4, PGBD5, PGPEP1, PGRMC1, PHB1, PHETA1, PHEX, PHGDH, PHLDB1, PHYHIP, PHYKPL, PIM2, PIMREG, PIP5KL1, PIWIL4, PKD1, PKM, PLA2G3, PLA2G4A, PLA2G4C, PLAAT4, PLAC1, PLAT, PLCB2, PLCB4, PLCD4, PLCG2, PLCXD2, PLCXD3, PLEK2, PLEKHH1, PLIN2, PLIN3, PLIN4, PLK1, PLOD1, PLPP4, PLPPR3, PLVAP, PMAIP1, PMEPA1, PMS1, PNCK, PNMA6A, PNRC1, POGLUT3, POLR2F, POP1, POSTN, PPARG, PPARGC1A, PPFIA4, PPIL6, PPM1E, PPM1N, PPP1R15A, PPP1R26, PPP1R3C, PPP1R9A, PPP2R1A, PPP2R1B, PPP2R2B, PPP2R5D, PRELID3A, PRICKLE1, PRICKLE2, PRKCB, PRKCH, PRKG2, PROCR, PRPH, PRR22, PRR5L, PRRT3, PRRX2, PRSS36, PRUNE2, PSAT1, PSCA, PSMB3, PSMD3, PSPH, PTER, PTGER2, PTGES, PTGFRN, PTGS1, PTHLH, PTPDC1, PTPN22, PTPN6, PTPRH, PTX3, PURA, PXDC1, PXK, PXMP4, PYCR1, PYROXD1, RAB38, RAB3A, RAB3IL1, RAB3IP, RAC2, RAD52, RAD9B, RAP1GAP, RARB, RASGRF2, RASSF4, RASSF5, RBBP8NL, RBCK1, RBM12, RBM14, RBM44, RBMS3, RBP4, RCAN3, REEP1, RELB, RENBP, RFESD, RFNG, RFX3, RGPD5, RGPD6, RGS16, RGS2, RGS20, RGS4, RGS5, RGS7, RHBDL2, RHBDL3, RHEBL1, RHOB, RHOBTB1, RHOU, RIGI, RIMBP3, RIMS3, RIMS4, RIN1, RIOX2, RIPK4, RMDN2, RNASEL, RND3, RNF144B, RNF150, RNF157, RNF208, RNF41, RP9, RPAP2, RPL36AL, RPRM, RRAGD, RRBP1, RRM2, RTL3, RTL8C, RTN1, S100A10, S100A3, S100A4, S100P, S100PBP, SAA2, SAMD10, SAMD12, SAMD7, SAP25, SCARA3, SCARA5, SCD5, SCG2, SCIN, SCN2A, SCN3A, SCN4A, SCN9A, SCUBE3, SDF2L1, SDK2, SDR16C5, SEC14L4, SECTM1, SELENOW, SEMA4G, SEMA7A, SENP8, SEPHS2, SEPSECS, SEPTIN3, SEPTIN4, SEPTIN5, SERHL2, SERPINB7, SESN2, SETDB2, SFXN3, SGPL1, SGPP2, SGTB, SH2D5, SH2D6, SH3BGRL3, SH3BP1, SH3BP2, SH3TC1, SH3TC2, SH3YL1, SHC3, SHC4, SHISA4, SHKBP1, SHMT2, SHROOM2, SIAH2, SKIDA1, SKP2, SLA, SLC16A2, SLC16A6, SLC16A9, SLC1A4, SLC1A5, SLC22A13, SLC22A15, SLC23A3, SLC25A10, SLC26A11, SLC2A12, SLC2A3, SLC2A5, SLC2A6, SLC31A1, SLC35F6, SLC38A1, SLC40A1, SLC43A1, SLC45A3, SLC46A3, SLC52A3, SLC67A2, SLC6A7, SLC6A9, SLC7A11, SLC9A1, SLCO1C1, SLFN5, SLX1A, SMC1B, SMCO2, SMG5, SMIM29, SMKR1, SMO, SMOX, SMPD1, SMPDL3B, SMTN, SNAI1, SNAPC1, SNCG, SNED1, SNRNP25, SNRNP70, SNTB1, SNX10, SOCS7, SOD1, SORD, SP5, SPACA6, SPAG5, SPANXB1, SPATA12, SPATC1L, SPC24, SPDYA, SPHK1, SPINK4, SPINK6, SPOCD1, SPRY1, SPX, SQLE, SQSTM1, SRGN, SRPX2, STAC, STARD8, STC2, STEAP3, STK32A, STK38L, STKLD1, STMN3, STON1, STOX1, STPG1, STXBP6, STYK1, SULF1, SUOX, SVEP1, SYCE2, SYN1, SYN2, SYNE1, SYNE3, SYNGR3, SYT14, SYTL2, TAF1D, TAFA2, TAGLN, TAGLN2, TARS1, TAS2R4, TAS2R5, TAX1BP3, TBC1D20, TBC1D3L, TBCD, TBCEL, TBX15, TBX20, TBX3, TBXT, TCAF2, TCEA1, TCP11L2, TCTN2, TEF, TENM1, TENT5B, TET3, TFCP2L1, TGFB1I1, TGFBI, TGIF1, TGM2, THAP10, THSD1, TIMM9, TIPARP, TIPE1, TLCD3B, TLR2, TM4SF1, TM6SF1, TMC6, TMC7, TMEM109, TMEM116, TMEM144, TMEM14A, TMEM150C, TMEM156, TMEM171, TMEM176A, TMEM176B, TMEM184A, TMEM216, TMEM268, TMEM45B, TMEM53, TMEM63C, TMEM74, TMEM79, TMEM92, TMEM97, TMIE, TMT1A, TMT1B, TNC, TNF, TNFRSF10B, TNFRSF10C, TNFRSF14, TNFRSF9, TNFSF11, TNFSF4, TNS1, TOGARAM1, TP53I11, TPGS1, TPM1, TPM2, TPRA1, TPST1, TRAPPC1, TRHDE, TRIB3, TRIM10, TRIM2, TRIM29, TRIM4, TRIM5, TRIM6, TRIML2, TRMT13, TRMT9B, TRPV4, TSC22D3, TSGA10, TSLP, TSPAN1, TSPAN13, TSPAN15, TSPAN8, TSSK6, TTC6, TTYH2, TTYH3, TUBA1A, TUBA1B, TUBA1C, TUBA4A, TUBB, TUBB2A, TUBB3, TUBB4B, TUBB6, TUBE1, TWF2, TXK, TXNDC5, TXNIP, TXNL4B, U2AF1L4, UBASH3B, UGT1A7, UHRF1, ULBP1, ULBP2, ULBP3, UNC5B, UNC5C, UNC5D, UPP1, USB1, USP36, USP37, VAMP1, VASH2, VCAN, VCL, VCP, VDAC1, VDR, VEGFA, VEPH1, VGF, VIM, VLDLR, VSIR, WARS1, WDR31, WDR45, WDSUB1, WFS1, WNT6, XAF1, XBP1, XDH, XK, XPOT, XRCC3, YARS1, YBX2, ZBBX, ZBED2, ZBTB2, ZBTB21, ZBTB46, ZBTB7B, ZC3H6, ZC3H8, ZCCHC8, ZDBF2, ZDHHC12, ZFAND1, ZFP69B, ZFYVE9, ZHX2, ZIC2, ZMAT1, ZMYM5, ZMYND15, ZNF146, ZNF232, ZNF233, ZNF365, ZNF391, ZNF419, ZNF433, ZNF460, ZNF467, ZNF48, ZNF497, ZNF501, ZNF543, ZNF566, ZNF571, ZNF594, ZNF620, ZNF623, ZNF674, ZNF770, ZNF771, ZNF789, ZNF790, ZNF827, ZNF844, ZNF862, ZNF879, ZNF93, ZP3, ZSCAN5A

Column: CAM4-11-3657-s003.xls-Sh-LHX6EX_12_vs_Con_DEGs_list-Sh-LHX6EX_12_vs_Con_DEGs_list
Caption: downregulated group, including 811 upregulated genes and 730 downregulated genes (Figure 5B and Table **S2**)  Table S2  Click here for additional data file
Genes (713): ABCA1, ABCA10, ABCA12, ABCB9, ABCG2, ABI3BP, ABL2, ACER2, ACSL5, ACSS1, ACTBL2, ADAM12, ADAM19, ADAM23, ADAMTS5, ADAMTS8, ADAP1, ADGRE1, ADGRF4, ADIRF, ADORA2A, ADORA2B, ADPRH, ADRB2, AEBP1, AGBL2, AGT, ALOX5AP, ALOXE3, ALPP, AMMECR1L, AMN1, AMPD3, AMZ1, ANGPT1, ANGPTL2, ANGPTL4, ANKDD1B, ANKRD33B, ANTXR1, ANTXR2, AOC1, AP1M2, AP5S1, APC2, APCDD1L, APOL1, APOL3, APOL6, AQP11, AQP6, ARC, ARHGAP40, ARL4C, AS3MT, ASTL, ATF1, ATP2A3, ATP7B, ATP8B1, ATXN1, B3GALT5, BCL10, BDKRB1, BEX2, BEX4, BGN, BHLHE41, BIK, BIRC3, BMAL2, BMERB1, BMF, BMP2K, BTBD3, BTN3A1, C1S, C2orf15, C7orf57, CA12, CA13, CACNG8, CAMSAP3, CAPN12, CAPN5, CAPRIN2, CAPZB, CARD16, CARMIL2, CASP10, CASP9, CASTOR1, CAVIN2, CBX7, CCDC136, CCDC188, CCDC33, CCL5, CCN5, CCNA1, CD163L1, CD22, CD24, CD274, CDC14B, CDCP1, CDH12, CDH7, CDK15, CDKL1, CDKL2, CDKN2AIP, CDS1, CEBPA, CEMIP2, CEND1, CERS1, CERS4, CES3, CFB, CGA, CHAF1A, CHMP1B, CHRAC1, CHST2, CIITA, CLDN1, CLDN11, CLDN3, CLDN4, CLEC2B, CLN3, CNBD1, CNIH3, COBL, COL6A1, COL6A2, COL6A3, CPA3, CPQ, CPS1, CRB1, CREB5, CRYBG2, CSF1, CSF2, CSPG4, CTHRC1, CTSS, CXCL1, CXCL2, CXCL8, CYP19A1, CYP4X1, CYSLTR2, DAB1, DAB2, DACT3, DCBLD2, DCP2, DDA1, DDAH1, DDB2, DDO, DGKI, DIRAS3, DISP1, DKK3, DLL3, DLX3, DMGDH, DNAAF9, DNAH10, DNAI4, DNMBP, DOC2A, DPF3, DRAM2, DRGX, DSC3, DUSP2, DUSP5, DUSP6, DYSF, E2F2, E2F8, ECEL1, EDN2, EEIG1, EGF, EGR2, EID3, EIF3H, EIF5A2, ELOVL6, EMP1, ENC1, ENO2, EPB41L4B, EPGN, EPHA5, ERAP1, EREG, ERO1A, ERO1B, ESPN, ESYT3, ETV5, EVA1A, EVI2A, EVI2B, EXO1, F2RL1, F2RL2, F3, FAAH, FAM107A, FAM117A, FAM217B, FAM3C, FBXO2, FBXO32, FBXO43, FCGBP, FGD4, FGF10, FGF18, FGFR1, FIBCD1, FLT3LG, FNDC4, FOSL1, FOXO1, FOXO4, FRMD4B, FRMD5, FSIP2, FSTL4, FUT4, FZD7, GABRG2, GALK1, GALNT12, GALNT15, GALNT18, GALNT6, GALNTL6, GAS7, GBP3, GBP4, GBP5, GCNT2, GCNT4, GDF15, GEM, GINM1, GINS1, GLMP, GLYCTK, GPAT3, GPNMB, GPR143, GPR158, GPR3, GPR39, GPRC5B, GPX7, GREM2, GXYLT1, H4C5, HABP4, HDAC9, HESX1, HEY2, HHIP, HID1, HIRA, HKDC1, HLA-DOB, HMCN1, HMGA2, HMX3, HOGA1, HOMER2, HOXA1, HOXA2, HOXB4, HSD17B14, HSPA2, HUNK, ICAM1, IER3, IFI27L2, IFIT1, IFIT2, IFITM10, IGFBP1, IGFBP6, IGFL1, IGSF10, IL11, IL12A, IL15RA, IL17D, IL17RD, IL1A, IL1B, IL1RAP, IL1RN, IL22RA1, IL27RA, IL2RB, IL2RG, IL31RA, IL32, IL34, IL6, IL7, INHA, INSYN2A, IRAK2, ISLR2, ITGA2, ITGA4, ITGB2, KBTBD11, KBTBD8, KCND1, KCND3, KCNIP1, KCNJ12, KCNJ6, KCNK15, KCNK6, KCNMA1, KCTD20, KIAA0825, KIF17, KIF5A, KIF5B, KIF5C, KLF17, KLHL33, KLLN, KLRC4-KLRK1, KRT16, KRT34, KRT4, KRT75, LAMC2, LANCL3, LAPTM5, LCN2, LDLR, LFNG, LGSN, LIMD2, LIMK1, LIPG, LIPH, LITAF, LOC101927345, LOC102723996, LOC105377805, LONRF1, LONRF2, LRIG1, LRP8, LRRC15, MAN1C1, MAOA, MAOB, MAP1A, MAP3K15, MAP6, MAP7, MAPK4, MARCHF10, MARCHF4, MATK, MCF2, MEFV, MERTK, METTL27, MFAP4, MFSD2A, MICAL2, MIOX, MLPH, MMP1, MNS1, MOV10L1, MOXD1, MPP4, MRAS, MRGPRF, MRPL20, MUC12, MUC4, MVP, MYLK3, MYO5A, MYOCD, MYOM3, MYZAP, N4BP3, NACAD, NAV3, NBL1, NDRG4, NECAB2, NECTIN1, NEDD4, NEK7, NFATC2, NFE2L3, NFKB2, NFKBIE, NFKBIZ, NGFR, NKAIN1, NMNAT2, NOG, NPAS4, NPTX1, NPY4R, NR0B1, NR2F1, NR4A2, NR4A3, NRP1, NT5E, NTAQ1, NTNG2, NXNL2, NXPH2, OAF, OCLN, OLR1, OPN3, ORAI3, OSCAR, OSGIN1, OSR1, OTUB2, P2RY1, PAEP, PAG1, PALM3, PAPPA2, PARP10, PAX8, PCDH1, PCYOX1L, PDCD1LG2, PDCL3, PDE1A, PDE3A, PDE6A, PDE7B, PDE9A, PDGFRB, PDX1, PDZK1IP1, PEAR1, PER1, PFKFB4, PGBD5, PGM2L1, PHEX, PHLDA1, PHLDA2, PIK3IP1, PIP5K1B, PKIG, PLA2G4C, PLAT, PLAU, PLCG2, PLCL1, PLCXD2, PLEKHB2, PLIN2, PLPPR3, PLSCR2, POGLUT3, POLR2J3, PPP1R14C, PPP1R3G, PPP2R2B, PPP2R2C, PRDM12, PRDM8, PRKCE, PROM1, PROSER1, PRPH, PRR5L, PRSS33, PRSS8, PSG1, PSMB9, PSORS1C1, PTGFR, PTGIR, PTHLH, PTP4A1, PTPRE, PTPRH, PTPRO, PTPRQ, PTX3, PUDP, RAB15, RAB3A, RALYL, RAPGEFL1, RARRES1, RASGRF1, RASGRF2, RASL10B, RASSF5, RASSF6, RBBP8NL, RBM20, RBM24, RDM1, RGCC, RGS16, RGS17, RGS7, RHBDL2, RIBC1, RMI1, RNASEH2B, RNASEL, RND1, RNF182, RNF19A, ROBO1, ROBO4, ROR1, RP1, RPRM, RPS28, RRAGD, RRM2, RTL9, RTN1, RTN2, S100A10, SAA1, SAA2, SACK1B, SAMD9L, SAP25, SCG2, SCN3A, SCN3B, SCN9A, SCNN1A, SEC23A, SEMA3D, SEMA4B, SEMA6B, SEMA6D, SEMA7A, SEPTIN3, SERINC5, SERPINA1, SERPINB2, SERPINE1, SERPINF2, SERTM1, SGCG, SGSM1, SH2D3C, SH3RF3, SH3TC2, SHC3, SHISA4, SIAH2, SLC12A7, SLC12A8, SLC15A3, SLC16A2, SLC25A22, SLC2A12, SLC30A6, SLC31A2, SLC35D2, SLC37A4, SLC45A1, SLC4A8, SLCO1C1, SLF1, SLIT2, SLITRK6, SLX1A, SMIM29, SNCG, SNED1, SOCS3, SOD2, SORBS2, SORL1, SOX7, SPANXB1, SPINK1, SPINK5, SPRED3, SPRR2D, SPRY1, SPRY4, SPX, SQSTM1, SRPX, SRSF8, SSPN, STC1, STK32A, STOX1, STYK1, SUGCT, SULF2, SUSD4, SV2A, SYNGR3, SYT11, SYT7, SYTL2, TAPBP, TAPBPL, TCEANC, TENT5C, TG, TGFA, THAP8, THBD, THSD1, TIAM1, TIPE3, TLCD3A, TLR2, TLR3, TLR6, TLR9, TM4SF19, TM6SF1, TMCC3, TMEFF2, TMEM140, TMEM151A, TMEM154, TMEM171, TMEM178B, TMEM198, TMEM200A, TMEM240, TMEM255B, TMEM35B, TMEM54, TMEM87B, TNC, TNFAIP6, TNFRSF14, TNFRSF1B, TNFRSF25, TNFRSF8, TNFRSF9, TNFSF15, TNIP3, TNNT2, TNS1, TPPP, TPRG1L, TRAF1, TRIM33, TRNP1, TSPAN1, TTC39A, TUBA1A, TUBB2A, TUBB2B, UBA7, UBASH3B, UBE2L6, UCN2, ULBP2, ULBP3, UPP1, UQCC6, USH1C, USP2, VXN, WDR76, WIPF1, WIPF3, WIPI1, WNT4, WNT5B, XAF1, XDH, ZBED3, ZBTB34, ZBTB46, ZFHX2, ZMYND15, ZNF483, ZNF488, ZNF516, ZNF681, ZSCAN10

Column: CAM4-11-3657-s003.xls-Sh-LHX6All_vs_Con_DEGs_list-Sh-LHX6All_vs_Con_DEGs_list
Caption: downregulated group, including 811 upregulated genes and 730 downregulated genes (Figure 5B and Table **S2**)  Table S2  Click here for additional data file
Genes (280): ABCA12, ACCSL, ACSBG1, ACTG2, ADAMTS5, ADAP1, ADGRL3, ADIRF, ADRA2C, AKNAD1, ALOXE3, ALPG, ALPP, ALS2CL, AMZ1, ANGPT1, AOX1, AQP6, ARHGAP33, ASB9, BIK, BOLA2-SMG1P6, BRI3, BTBD19, C10orf95, C16orf95, C1orf116, C3orf70, C6orf163, CA5A, CALB1, CAMSAP3, CAND2, CAPN12, CAPN5, CAPS2, CARMIL2, CASP1, CCDC148, CCDC17, CCDC184, CCL3, CCNA1, CCNJ, CCR4, CD22, CD24, CD70, CD74, CDH3, CDH7, CERS1, CES3, CFAP57, CGA, CHD5, CHRM4, CIMAP3, CLCNKA, CLDN7, CLIC3, CNN1, COL4A2, COX6B2, CPA4, CRYBG2, CSPG4, CTSK, CXCL10, CYP4X1, DCN, DHRS2, DOK7, DPYSL5, DUSP15, DUSP5, DYSF, ECM1, EFCAB6, EFHD1, EHF, ELOVL3, ELOVL7, EME2, EPHA3, EPHA5, EPPK1, ERO1B, FAM13C, FBXO2, FBXO24, FBXO43, FERMT3, FGF1, FGF18, FGFBP1, FRRS1, GABRG2, GBGT1, GDF15, GJB3, GP1BB, GPRC5B, GRID1, GSDMB, H2BC5, HAPLN3, HCK, HDAC9, HES2, HID1, HMGA2, HOMER2, HR, HSD17B13, HSD17B8, IFITM10, IGFBP1, IGFBP3, IGFL1, IL1B, IL22RA1, IL24, IL2RG, IMPG2, INCA1, INHA, IQCN, IRF4, IRF5, ITGAM, ITGB7, JCHAIN, KBTBD8, KIR2DL4, KLHL10, KRT14, KRT34, LAMB3, LAMP3, LCN2, LGSN, LHX6, LMO1, LNX1, LPAR5, LTF, LUZP2, LYAR, LYPD5, MAB21L3, MAMSTR, MATK, MCF2, MDH1B, MDK, MERTK, MMP24, MSANTD1, MSI2, MYCT1, MYOM3, NAALADL2, NFATC2, NGFR, NME2, NMNAT2, NOXRED1, NPIPA2, NPM2, NPY4R, NREP, NT5E, OCLN, OLR1, OSCAR, P4HA3, PAOX, PCDH1, PCDHGA7, PDE7B, PDGFD, PFKFB4, PI15, PIPOX, PLCG2, PMEL, PMP22, PODNL1, POGLUT1, PPP2R2C, PRPH, PRTFDC1, PSD4, PSG9, PTP4A3, PTPRH, PTPRQ, PTPRR, RAB3B, RAP1GAP, RASGRF1, RASGRF2, RBP7, RENBP, RGS9, RILP, RND1, RNF157, RRAGD, RTL9, SACK1B, SAMD13, SCN3B, SCUBE2, SDCBP2, SDSL, SEMA4G, SEMA7A, SHISA9, SIAH2, SLC23A3, SLC30A2, SLC30A3, SLC43A2, SLC44A2, SLC44A5, SLX1B, SMIM24, SPACDR, SPINT1, SPINT2, SPRED3, SPRR2D, SPRY4, SPTBN5, SPTLC3, SRPK3, SRPX2, ST3GAL5, STXBP6, SULT1E1, SUN3, SYT7, TAF7L, TAGLN, TBX2, TG, THAP8, TIMP2, TLL1, TMC5, TMEM151A, TMEM255B, TMEM52, TMEM92, TMIE, TMSB15A, TMT1A, TNFSF9, TNRC6C, TNS1, TREML2, TRPC4, TRPM4, TTYH2, TUBB2B, TUBD1, TXK, UBASH3B, UCN2, ULBP2, UPP1, VPS37D, VWCE, WNT9A, XAF1, ZCCHC18, ZNF599, ZNF773
